Paper: PMC9275863
Gene lists read by software from the paper's tables and supplementary files (Rummagene). Names were converted to human gene symbols, whatever the organism studied; row order is not kept.

Column: KBIE_13_2077614.nxml--Gene_Symbol
Caption: edges (Figure 6(c)). Similarly, the top 10 nodes were also identified as hub genes (**Table 5**)  The hub nodes in the PPI subnetwork constructed by the DEGs related to the regulation of angiogenesisEGFHGFFGF2ERBB2CCL2SERPINE1MMP3ANGPT2CXCL12IL6
Genes (20): LPL, SLC6A2, MYH1, MYCN, IL33, NPBWR1, CACNG7, NKD2, ACAN, HOXC8, ADAMTSL1, F13A1, MMP7, TCF21, KCTD8, DTX1, CCL11, CCL7, MYH2, COCH

Column: KBIE_13_2077614.nxml--Node
Genes (10): CXCL12, FGF2, EGF, IL6, CCL2, HGF, MMP3, ERBB2, SERPINE1, ANGPT2
